Gene lists read by software from the paper's tables and supplementary files (Rummagene). Names were converted to human gene symbols, whatever the organism studied; row order is not kept.

Genes (155): ABCA8, ACSL4, ACSM3, ADH1A, ADH1B, ADH6, AFM, AFP, AKR1B10, AKR1D1, AKR7A3, ALDH8A1, ALDOB, ANXA10, APOC4, APOF, AQP9, ASPM, BBOX1, BCHE, BDH2, BHMT, C6, C7, C8A, C9, CAP2, CCL20, CCN1, CCNB1, CD5L, CDHR2, CDKN3, CFHR4, CKS2, CLEC1B, CLEC4M, COLEC11, CPS1, CRHBP, CTH, CXCL12, CXCL14, CXCL2, CYP1A2, CYP26A1, CYP2A6, CYP2B6, CYP2C19, CYP2C9, CYP2E1, CYP39A1, CYP3A4, CYP4A11, DCN, DNASE1L3, DTL, ECM1, ECT2, EGR1, ENO3, EPHX2, ETNPPL, F11, F7, F9, FABP5, FAM13A, FBP1, FCN3, FOS, FOSB, FTCD, FXYD1, GBA3, GHR, GINS1, GLS2, GLYAT, GMNN, GNMT, GPC3, GSTZ1, GYS2, HAMP, HAO2, HBA1, HBA2, HBB, HGFAC, HPD, HSD11B1, ID1, IGF1, IGFALS, IGFBP3, JCHAIN, KCNN2, KLKB1, KMO, KPNA2, LAPTM4B, LECT2, LPA, LY6E, MARCO, MBL2, MDK, MT1E, MT1F, MT1G, MT1H, MT1HL1, MT1M, MT1X, MT2A, NAT2, NNMT, NUSAP1, OGDHL, PCK1, PEG10, PLGLB2, PRC1, PROZ, PTTG1, RACGAP1, RCL1, RDH16, RFC4, RND3, ROBO1, RRM2, S100P, SAA4, SDS, SERPINA4, SLC10A1, SLC22A1, SLC27A5, SLCO1B3, SPINK1, SPP2, SRD5A2, SRPX, STEAP3, TAT, TCIM, TDO2, TOP2A, UBD, VIPR1, ZG16, ZGPAT, ZWINT
Column: jcav10p5689s2.xlsx-TableS3-Table_S3_Differentially_expressed_genes_between_HBV-related_HCC_tumor_and_adjacent_normal_tissue_in_GSE14520_cohort
Caption: Supplementary tables  Click here for additional data file

Genes (27): ASPM, CXCL2, CYP2B6, CYP2C9, CYP4A11, DCN, F11, FBP1, FCN3, GLYAT, HBA1, HBA2, MT1F, MT1G, MT1H, MT1HL1, MT1M, MT1X, MT2A, PLGLB2, PRC1, PTTG1, RACGAP1, RFC4, RRM2, TOP2A, ZWINT
Column: jcav10p5689s2.xlsx-TableS6-Table_S6_Results_of_weighted_gene_co-expression_network
Caption: Supplementary tables  Click here for additional data file

Genes (30): ADH1B, ALDOB, C7, CCNB1, CDKN3, CKS2, CLEC1B, DTL, GINS1, GYS2, HBA2, HBB, HSD11B1, KLKB1, MT1E, MT1G, MT1H, MT1HL1, MT1M, MT1X, MT2A, NNMT, NUSAP1, PRC1, PTTG1, RACGAP1, RRM2, SLC27A5, TOP2A, ZWINT
Column: jcav10p5689s2.xlsx-TableS6-Unnamed_1
Caption: Supplementary tables  Click here for additional data file

Genes (11): MT1E, MT1F, MT1G, MT1H, MT1HL1, MT1M, MT1X, MT2A, PRC1, PTTG1, TOP2A
Column: jcav10p5689.nxml--Variables
Caption: Table 2 and Table **3**  Correlation between OS and 11 hub DEGs expression in HBV-related HCC patients of GSE14520 cohortPTTG1LowHighPRC1TOP2AMT2AMT1XMT1MMT1HMT1GMT1FMT1EMT1HL1

Paper: PMC6843875
